Paper: PMC6337244
Gene lists read by software from the paper's tables and supplementary files (Rummagene). Names were converted to human gene symbols, whatever the organism studied; row order is not kept.

Column: molecules-24-00097.nxml--Fraction
Caption: fractions collected during gel filtration featured a low capacity for iron ion chelation (<10%; **Table 2**)  DPPH radical—scavenging and metal-chelating activities of the fractions from gel filtrationF1F2F3F4F5F6F7F8
Genes (6): F5, F7, ATP5PF, F3, F2, F8
